Gene lists read by software from the paper's tables and supplementary files (Rummagene). Names were converted to human gene symbols, whatever the organism studied; row order is not kept.

Genes (1134): TFG RAB9A CDC42EP3 RHOD TPD52L2 HPSE PCP4L1 ACBD3 BNIP3L KRTAP20-2 SAG CAVIN2 IWS1 HEMGN ARID4B SMIM8 ARFGAP3 ADAM9 FADD TBX3 IDH1 RBSN ZNF609 ACAT1 BCL10 MISP MRTFB SHC4 PRKAB1 EIF2B5 TRIM33 KRTAP6-1 BTBD3 S100A14 FNTA SEPTIN1 MRTFA TOP3A HOXD4 HOXB7 ADH1A PLEKHA7 MT1M LAMB4 SYNRG CUX1 RFX7 RAD52 ZNF883 UFSP2 RASA3 TMSB4Y CRYGS GJA1 CYP3A4 NCK2 NLRP11 CERT1 TCEAL3 GATA4 NFATC1 JAK1 B2M CSNK2A3 MORN4 FSCN2 EIF1AD DNAJC3 CMC2 PLIN3 PHF23 STARD6 ARHGEF5 COTL1 TBC1D2B BLOC1S3 OTUD6A RPRD2 ATP6V1F BAIAP2L1 FLYWCH2 RIOK3 TBC1D10A ARMC1 KRT14 FAM114A1 PEAK1 IRF2BP2 EPS8L2 ST8SIA4 APRT CFI CYP2A13 FOXA2 ZC3H12A MAP1LC3B2 STIM1 NEDD4L MAP3K2 MYOF GAS2L3 CDKN1B NHSL3 PIP4K2B HPCAL1 VPS33B GAN PTMA EMD DNPH1 PYDC1 TMSB15A ARFIP1 CKS1B PDCD5 CELF4 SP7 CRYBB2 FCHSD2 FNBP1 CALCOCO2 VIPAS39 PSIP1 IRF2BPL COL6A6 TFAP2A SEPSECS PCYOX1 ERF LCMT1 RAB11FIP1 GDAP2 HMGN4 CMTR1 APLP2 GSTM4 DOT1L TXN2 BCL9 TAF9B WDR44 RPS20 STAT4 FAM184A CASS4 NSUN3 PKN2 PRIM1 NAGA ADH7 KIF18B ETS2 KLC4 DEPTOR ARFGEF1 HEBP2 TCF3 BAX TOM1L1 PBRM1 HMGN3 PRR15 HDGFL2 CDYL KIAA0930 UBL7 GIMAP4 RPS4Y1 DCBLD1 GBP3 GCG RBPJ ASAP2 PAX6 PHACTR4 GINS4 UVRAG UBE2V2 EPN1 HBB RAP1B ANP32A GSTZ1 SERPINB5 BCL7B GCHFR PREP MRPL14 SIPA1L2 ARHGAP45 BLVRA CYP2A6 GAGE12I FRS2 SMTN CSNK1G2 HOOK1 SLC27A2 EBF3 MACIR TAX1BP1 ADH1B CTR9 RBBP8NL HOXC10 TTC9 TGOLN2 AAR2 GLUD1 S100A7 ALDH3A1 FEM1B NR2F1 RAB29 CCNB2 PPP1R1B CYP2C8 ADSS1 TFAP4 MB EYA3 PARD3 TLK1 GTSE1 TNP1 SCEL RXRA POLB UBE2O LUM RAP2B SASH3 TPM4 CCDC18 CHAD RAB23 CPNE4 SHB ATP6V1B1 NOTCH2NLA LYSMD1 BRD2 RAI14 NUP35 LSP1 RGN TAF6 TMF1 HBA1 MEF2D CDCA3 PDLIM2 KANK1 NHLRC2 STMN3 RARG SMAD5 DAZ2 TP53BP2 FABP1 AFAP1L2 UNC119 MVD HBS1L TOR1AIP1 IL36G ITPKB ITGB1BP1 CCDC167 VTI1A TEAD3 RCOR1 EPB41L5 PHIP AHSG IDI1 PLEKHA4 UCKL1 SIX6 TNNC2 CBX8 GFUS TUBA3C UBA5 NFIX SEMA3C ASS1 FOXO3 GMDS PABIR1 KRT79 HNRNPA1L3 EVA1B RAB9B SPANXA1 TNNI3K HIRIP3 KRT19 ADH1C RASD1 SPINK1 BECN1 PGM1 GYS1 FAM117B ITCH TBX22 SP2 SPATA13 FAS ARID3A PCYT2 MRPL15 CST4 NEK4 EPS8L3 TOM1 RAB28 GBE1 GMFB CRYGB CAPN2 SNX16 JUND UMPS NAA25 SMC1B C1orf226 RFESD REL STAC2 GABARAPL1 SPANXB1 PRKCSH SMG8 NUDT10 RAB18 COL6A5 MED14 MASTL ZER1 SRF CCL28 CPNE9 PPP1R14D GALE LGALS1 GAGE12F TMEM51 JUNB HDAC4 KRTAP5-10 BSDC1 CHD8 SP4 BET1L PRIM2 TGM4 PARD3B ARHGEF16 MAX PAGE5 SUDS3 MTR TBCE RRAGC H3C15 FOXO1 SAP30 RLIM RICTOR THBS3 YJU2 DPYD USP32 AMOTL2 HPGD PABIR2 GNAT1 C19orf33 CLK1 GNAT3 ACTA1 AMDHD1 CIC NANS NKTR MTA2 MAPK14 ZEB1 TXNIP MYO9B OPTN RIDA DFFA RAB30 TP63 NPY FABP9 KLK7 PRPF38B PMM2 CRTC3 TXLNG AIDA UGGT2 KHDC4 ATG4C AGR2 CRYBB1 GAGE5 ST13 CRK SMIM13 MED23 PPIAL4C ATOX1 TMEM263 IRF6 KRT13 MCFD2 CDCA5 NFKB2 IFRD1 CFAP298 EXO1 BCL9L SIT1 SS18 ARF6 KLHL12 RGPD5 LTF HMG20A SPAG7 VAMP8 FBF1 PRKG1 COL14A1 RAB4A LEF1 APBA1 DVL1 GAGE12B KCTD15 TRIP13 RBL1 HSBP1 ERRFI1 BIN2 SECISBP2L NHERF1 UBE2J1 NCOR2 ANKRD29 NDFIP1 ASAP1 LTA4H HGF YBEY NUPR1 GRIPAP1 SPANXN4 GCSH CDK17 OTUD7B BAD CAV2 TGFB1I1 H3-7 GRHL2 SERPINB8 OSBPL10 RCN1 PPM1G PTPN18 NR3C2 SGK1 EPB41L4A POLR3C KRT15 CCDC158 KRT9 NDRG3 ETFRF1 VAV1 CNPY3 ETFB DACH1 USF2 MYL1 H3-5 HAT1 KIF20A KIF1C GPBP1 IPO11 OSBP PLIN4 CGNL1 PITPNB KAT2B MYH6 SPTA1 AKT2 SAGE1 MOB3A CMBL RAD51AP1 ECT2 ZMIZ2 PTPN12 EPN2 MTTP CYP2E1 BCL7C ZFAND5 MT2A HDAC5 SNRK MRPS33 ZRANB2 STAM UCHL3 NOPCHAP1 NUMB RPRD1A MLLT11 ZFYVE1 TBC1D22B MMP12 SAT1 RAB27B NCS1 SOS2 MYL11 HRC ADA CEP128 CRCP LYN KAT8 UQCRQ NFKB1 SH3BGRL2 GOLGA5 MAPKAPK2 CWC25 STMN1 PPP1R14B PARVB BAP1 CKS2 UFC1 TMSB4X AMD1 DCK AMMECR1L TTC21B TBR1 UBE2D2 MYH8 USP8 ADIRF PDCL3 HES1 GADD45B TMSB10 CREB1 GAGE12H S100P FOXC2 NFIA PPM1A ZNRF2 KIRREL1 KRTAP6-2 MYO1G TANC1 MBNL3 DENND1A NAA50 SEMA6D FKBP5 IRS2 TEC TOB1 IRX5 WDHD1 GMFG OSBP2 ACTR3B CDC26 EIF4EBP3 RGPD2 LDB1 RELL1 CRACR2A SERPINI1 MSL3 ANKLE2 KLF12 FMO5 GMPR PRTFDC1 NPLOC4 ANAPC2 CCDC9 MAPK8IP1 PPIP5K2 ALOX5 PDIA4 HEXIM2 TNIP1 JAK2 RWDD2B CA3 BTK TPX2 MAP2K7 NUDCD1 MED13L KRT76 CARMIL1 PDCD4 HACL1 CEL MOB3B EBF2 ASNS LYRM4 AFAP1 NUGGC IFIT2 YKT6 RCHY1 DDX60 SNAPC5 PAPOLA HBZ ANKRD50 OTUB2 THUMPD1 MAP4K5 PLEKHF2 CHMP2B H3Y1 TSSK1B PAGE2B VRK3 KRTAP20-3 TAGLN CCL8 DACH2 ACYP1 SNAP23 SEC24D HNF1B GADD45GIP1 KSR1 MTUS2 PSMD5 NFATC3 CDK6 RBMXL3 NUP54 PCOLCE2 HCLS1 DTNB CUL5 KRT6B CNN1 USP47 SPP1 RYBP PALM2AKAP2 PAGE4 GAGE2A GPBP1L1 HBG1 SLFN5 STARD10 FNBP1L PTP4A2 OR7A10 LOC122319696 MAP4K3 DNMT3B UBE2V1 UNG ETS1 SBNO1 SOX10 PAG1 RPL10L ZNRF1 CNPY4 COA5 RGPD4 CASKIN2 MORF4L2 TCF12 RIOK2 TNNC1 PGAM4 SCP2 MVB12B PDZD11 SPAG9 HLA-A STATH STX10 SEC24B ENAH CTSS NLRC4 OCIAD1 KRT23 MMP8 PBX3 ZNF687 CSNK2B PAPSS2 TPMT CLASRP UBE2E2 IFI44L NCF1 NCOA1 XPO4 CDX2 PSMD12 CARD9 OSTF1 CDC42EP1 PHACTR2 DAP STK4 HPD MYH3 PHKA1 FABP4 TCEAL4 GBP5 NCOR1 CSK KRT16 ELMO1 PPP1R2B OCM GAGE2B ARHGAP12 BOD1 COPE TMPRSS11E TNFAIP3 RPS4Y2 FERMT2 CALML3 FOXP1 BAG6 TAF9 GIT2 CD5 ESD GTPBP1 CAT ATF7 KIAA1143 FILIP1L ZDHHC5 CALB2 USP6NL XAGE2 SMAD4 FBXO28 CABP5 EPSTI1 NAA15 PRM1 HNRNPCL2 SLAIN2 CZIB EVPL ARID3B EPAS1 MLX ARAP1 RHOC GPSM3 TRAFD1 GTF2IRD1 CIZ1 PRR13 RGPD8 ALDH1L2 EAPP C1orf21 TLE4 TFPT MPZL1 ANPEP KLHL9 RRAS2 HBE1 TANC2 NIBAN2 TSLIG2 CFAP58 CRYGA BACC1 KIF3C ARHGDIB GORASP2 TMEM40 KLHDC8A PIK3C3 RASGEF1B RIT1 ZFYVE19 PIK3CD PCNP HRAS OGFR MCL1 PFKFB2 ARFGAP1 GAGE1 ARHGEF37 TIGAR NEK9 SYNM GNMT ARHGEF11 SREK1 KRT4 TNIK BCL7A EOMES TNS1 ANP32B SUPT5H CABLES1 PPP2R2A FGR TBX2 OR6V1 HBG2 FOXK2 SRSF12 CHD2 SH3BGRL GADD45A NOL4L SPRY2 AP1AR LRATD2 EPM2AIP1 LAD1 EEIG1 NAV2 PLCG2 MAP2K6 GAS2L1 PRKAR1B ARHGDIA DNAJC2 ZNF706 MITF REPS1 GAGE2D RPS29 BRIP1 SOX6 TBC1D10B HTATIP2 MYH4 PYROXD1 CXADR RGS13 GAGE6 ERCC6L UGDH VPS4B TGM7 NAV1 FOXC1 NFATC2IP GATA6 RTF1 MICAL3 AMOTL1 MYH1 CDK16 CKMT2 RAMAC PPP4R3A CHP2 DIDO1 MRPL58 MAPK7 SHROOM2 EEF2K NCOA7 ARPP19 ACTR2 S100A6 TMPRSS11A LRCH4 SRRM4 GAGE12G SAMSN1 KRT6C LRRFIP2 HARS1 PPIAL4F NUCB1 USP9Y SH2D1A PROSER2 PEX19 FKBP1A CASP8 GGCT EHBP1 WIPF1 PHF8 NAT1 FERMT3 RANBP10 DOK2 MICALL1 TPD52L1 OR9I1 LAT2 PRG4 MELK MYLK APBB1IP FKBP3 PSMA2 PSRC1 TXNL4B SERPINB4 OR8B12 GAB2 TRIP12 KLF16 ME1 IKZF1 NUDT7 GORASP1 RTL6 SMS SNX33 RABEP1 PITHD1 KRT75 AKT1 ANXA3 BCAR1 PPIAL4G DDAH2 CABIN1 IRS1 VPS26A COA7 SYTL2 METTL16 CHN1 ACE2 NQO1 HSBP1L1 TNS2 NUDT11 PRR15L SYAP1 CNKSR3 FARP2 RCBTB1 NT5C3B PPIAL4H CPLX2 NABP2 CD247 MICAL1 CIRSR CAST GNPNAT1 GCSAML CLUH NIT2 STAT5B BUB1B UBE2S CTSE HPRT1 SCGB1C1 AHCYL2 TRIM29 SACK1A PAGE2 ADSL GCM1 UBE2D3 HDGFL3 NAMPT SWAP70 MED9 EHHADH SOX5 VTI1B MT1X CARS1 IGBP1 PPIAL4E RCSD1 ZNF768 KAT7 HKDC1 ETV3 CSTF3 EPS8 CCZ1 PATJ AAMDC NFATC2 SGCB ARPIN ABRAXAS2 BICD1 IFT22 PRKCD DGKA CASP7 KLF3 NCOA2 PGM2 TNNI3 GSTM1 GIMAP7 MYL2 OTUB1 RNASEH2B MAB21L1 COPG2 OCLN STK26 F13A1 GAGE7 ADSS2 CAPSL PPP1R13B VAV3 TAF3 POGZ C5orf24 FBXO42 PAPOLG EML1 GNB3 OCM2 FGA IFIT5 RPE PARVA LYSMD2 TRIM9 ARHGAP23 FBXL20 EPN3 NOSTRIN CLCA2 UBE2G1 FRK FAM177A1 TLE1 C1orf116 SASH1 TRIM24 FBXO38 GOT1 ZC3H13 PARD6B ZCCHC8 SH3BGRL3 TCEANC2 VWA8 FOXP4 ATF2 TCF4 SYNPO2 ANXA13 NTMT2 RGPD1 DCAF7 CBLB PLEK2 TFCP2 HLA-DQA2 MYOZ2 FYB1 HMCES MEMO1 LIN52 CASZ1 ARHGAP17 STX6 LDHC TMEM209 GAGE12J PRKAG2 COBLL1 H3Y2 BLOC1S1 CNDP2 HBD RERE RNASEH2A GUCA1A SMARCAD1 CTNNBIP1 MAPKAPK3 SIK3 RFFL CBL PCDH7 TIPE1 AICDA FAM184B PLA2G4A DHFR CCDC186 CFAP206
Column: 41467_2024_46445_MOESM7_ESM.xlsx-PSP_candidates-ProteinName

Paper: PMC10923898
